Gene lists read by software from the paper's tables and supplementary files (Rummagene). Names were converted to human gene symbols, whatever the organism studied; row order is not kept.

Genes (21): DCLK1 PLK1 NUAK1 BUB1 CHEK1 CDK2 HASPIN PLK4 VRK1 CAMK2D BUB1B TESK2 MASTL AURKB CDC7 CDKL5 MELK CDK1 PBK TTK DYRK1B
Column: 41598_2024_59001_MOESM3_ESM.xlsx-Downmodulated_kinase_by_Tel-Unnamed_1

Genes (8): CDK2 EPHA7 MAP2K6 ERN1 SGK3 MERTK TRIM29 SGK1
Column: 41598_2024_59001_MOESM3_ESM.xlsx-Downmodulated_kinase_by_Tel-Unnamed_2

Genes (43): MELK PRKD1 CDK2 FGFR2 EPHA2 RET FYN DAPK2 CDC7 PXK BRAF CDKN1A CHEK1 GASK1B PBK NEK2 TRIB3 HASPIN TBCK CDK1 BUB1 DYRK1B MASTL CHEK2 MOK VRK1 CAMK2D AURKA ERN1 PLK1 PLK2 DCLK1 PKMYT1 TTK HUNK PLK4 MAP2K5 MKNK2 BUB1B ULK1 AURKB PDK4 INSR
Column: 41598_2024_59001_MOESM3_ESM.xlsx-Downmodulated_kinase_by_Tel-Unnamed_3

Genes (17): CDC7 BUB1B PLK1 HASPIN TTK CAMK2D MELK DCLK1 CDK1 PLK4 BUB1 CHEK1 DYRK1B AURKB VRK1 MASTL PBK
Column: 41598_2024_59001_MOESM3_ESM.xlsx-Common_kinases_with_Finetti-Unnamed_1

Genes (15): VRK1 SRPK1 PLK1 NEK2 CDC7 PBK CHEK1 MELK BUB1B PLK4 MASTL TTK AURKB AURKA BUB1
Column: 41598_2024_59001_MOESM3_ESM.xlsx-Common_kinases_with_Finetti-Unnamed_2

Paper: PMC11001865
